Gene lists read by software from the paper's tables and supplementary files (Rummagene). Names were converted to human gene symbols, whatever the organism studied; row order is not kept.

Genes (1043): A4GALT ABCA1 ABCF1 ABLIM3 ABO ACAT2 ACBD4 ACOD1 ACOX1 ACRBP ACSL5 ACTR3 ADA ADAM17 ADAMDEC1 ADD3 ADGRE1 ADGRG3 ADM2 ADNP2 AFF4 AGAP3 AGFG2 AGO2 AHR AKAP12 AKAP8L AKT1S1 AKTIP ALDH1A2 ALS2 ALS2CL AMDHD2 AMOTL1 ANKRD12 ANKRD22 ANKRD33B ANKRD46 ANXA5 AP1G2 AP1S2 AQP9 ARFGAP2 ARFGAP3 ARFIP1 ARHGAP27 ARHGEF16 ARHGEF19 ARHGEF9 ARID1B ARIH1 ARL4A ARL5B ARL8B ARMCX3 ARPIN ARRDC1 ARRDC2 ASAH1 ASAP3 ASTL ATF3 ATG2A ATG4C ATG4D ATG7 ATP13A3 ATP1A1 ATP2B1 ATP6V0E1 ATP6V0E2 ATP6V1C1 ATP6V1F ATP6V1G1 AZGP1 AZIN1 B3GNT5 B4GALT3 B4GALT5 BAALC BABAM2 BAG4 BATF3 BCAR1 BCL2A1 BCL2L13 BCL2L2 BEX3 BHLHE40 BID BIRC3 BLOC1S6 BMP6 BOK BPI BRAF BRD8 BRI3BP BTBD19 C14orf93 C1GALT1 C1S C1orf198 C1orf54 C2orf68 C3 C3AR1 CA6 CAB39L CALCOCO1 CALHM6 CALML5 CAMK1G CAMK2G CAMKK2 CAMSAP3 CASP5 CASS4 CBX7 CCDC28A CCDC50 CCDC91 CCDC93 CCL2 CCL22 CCL3 CCL4 CCL4L2 CCL5 CCNH CCNT1 CCR1 CCRL2 CD164 CD22 CD244 CD44 CD48 CD53 CD63 CD69 CD83 CDC26 CDC34 CDC42BPB CDKN1A CDR2 CEACAM21 CEACAM5 CFLAR CGN CHCHD3 CHD1 CHD2 CHD6 CHDH CHI3L1 CHIT1 CHMP2B CHMP4B CHMP6 CHST7 CIRBP CIRSR CKS2 CLC CLCN6 CLCN7 CLDN7 CLEC4E CLEC5A CLIC4 CLU CNGB1 CNNM3 CNOT12 COMMD5 COQ8B COX7B COXFA4L3 CPNE7 CRACR2B CREB3L1 CREBRF CREG1 CREM CRTC1 CSF1 CSGALNACT2 CSRNP1 CST4 CST6 CSTF1 CTNS CTSA CTSK CTTN CWC25 CXCL1 CXCL16 CXCL2 CXCL8 CXCL9 CXCR4 CYB561A3 CYB5R5 CYLD CYP1B1 CYP27B1 CYP4F3 CZIB DARS1 DBF4 DCAKD DCTN1 DDIT3 DDX18 DDX21 DDX39A DEF8 DENND2D DENND4A DENND5A DEXI DGCR2 DGKZ DHDDS DHRS4 DHRS9 DMTN DNAH17 DNAJA1 DNAJB11 DNAJB9 DNAJC3 DNAJC8 DNTTIP2 DOCK4 DPEP3 DRAM1 DSTYK DTNBP1 DUSP2 DUSP6 DVL1 DYNLT3 DYNLT4 E2F3 EAF1 ECHDC2 EDEM1 EDN1 EEF1AKMT3 EHD3 EHMT2 EIF1 EIF2A EIF3CL EIF4ENIF1 ELAPOR2 ELF1 ELOVL7 EMD EML2 EMP3 ENKD1 ENKUR ENO1 EOGT EPOP ERBIN ERN1 ESCO1 ESRP1 ESRP2 ETF1 ETS2 ETV1 ETV5 EVI5L EXD3 EXOC7 EYA3 EZH1 F8A1 FAM117B FAM151B FAM177A1 FAM219B FAM234A FAM50A FAM53B FBXL16 FCAR FCER1G FCHSD2 FETUB FGL2 FKBP15 FLCN FLT1 FN3K FN3KRP FNDC3A FNDC3B FNIP1 FNIP2 FOLR2 FOLR3 FOSB FOSL2 FOXO3B FRMD3 FSTL1 FTH1 FUNDC2 GAB1 GABARAPL1 GABARAPL2 GABRE GALC GALM GARS1 GAS2L1 GBE1 GCLM GDF7 GEM GEN1 GID4 GK GLA GNA13 GNG11 GNG2 GNLY GNPDA1 GNPTAB GNS GOLPH3L GOLT1B GPBP1 GPD2 GPR108 GPR65 GPT GRINA GTF2A1 GTF2B GTF2H1 GTPBP4 H2AC18 H2AC19 H2AC25 H2AC6 H2AC8 H2BC11 H2BC12 H2BC21 H2BC8 HAPLN3 HAUS4 HCAR1 HDAC1 HES6 HEXB HIC1 HID1 HIF1A HIP1 HIVEP2 HLF HM13 HMOX1 HNRNPC HNRNPF HNRNPM HPS5 HS3ST3B1 HSBP1 HSD11B1 HSD17B4 HSP90AB1 HSPA9 HSPBAP1 HSPBP1 HSPE1 HSPH1 HVCN1 ICAM1 ID2 IDO1 IER3 IER5 IFI27 IFI30 IFRD2 IGFBP4 IGFLR1 IL18BP IL1R1 IL1RAP IL20RB IL32 IL34 IL3RA IL6ST ILF3 ILRUN INAFM2 ING2 INSIG1 IPO11 IQCE IQSEC2 IRAK1 IRAK2 IRAK3 IRF2BP2 IRF3 IRGQ IRS2 ISG20 ITGA7 ITM2C ITPR1 IVNS1ABP JAG1 JOSD1 JUN KATNBL1 KCNH4 KCNJ14 KCNJ15 KCNJ2 KCNN4 KCTD13 KCTD2 KIAA0319L KIFC3 KIT KLF10 KLF6 KLF9 KLHL15 KLHL6 KRT1 KRT10 KRT23 KRT34 KRT4 LAMB3 LAMP1 LAMP3 LAMTOR3 LANCL1 LATS2 LCN2 LCP2 LEPROTL1 LGALS12 LGALS3 LGALS8 LGALSL LILRA2 LIMS1 LIPN LITAF LLGL1 LONRF3 LPCAT1 LPCAT4 LRP12 LRRC26 LSS LTAP1 LTBP3 LTBP4 LTF LTO1 LY6K LYN M6PR MACROD1 MAFB MAFF MAFG MALSU1 MAML2 MAP1LC3B MAP1LC3B2 MAP2K7 MAP3K10 MAP3K2 MAP3K7CL MAP3K8 MAP4K2 MAP4K4 MAPK1IP1L MAPK6 MAPK8IP1 MAPRE1 MARCKS MARCKSL1 MATK MBNL3 MCM2 MCM6 MCOLN1 MCTP1 MECP2 MED16 MED30 MEIS1 MELTF MFSD2A MGA MGAM MID1IP1 MIEF2 MIER1 MIGA2 MIMS1 MLLT6 MMP14 MMP2 MMP28 MMP9 MNMIP1 MOB3B MORF4L2 MPIG6B MPO MPP1 MPZL2 MRFAP1L1 MRFAP1L2 MRNIP MSC MSMB MT1F MTA1 MTFR1L MTMR2 MYL9 MYO7A MYRIP MYZAP N4BP1 N4BP3 NAA40 NAB1 NAB2 NAF1 NAPRT NARS1 NBN NCBP1 NCR3LG1 NDUFA11 NEDD9 NELFB NEMP1 NETO2 NEU1 NFE2L2 NFIA NFIX NFKB1 NFKB2 NFKBIB NFKBID NFKBIE NFX1 NFYB NGDN NINJ1 NINL NIPAL3 NLN NLRP2 NLRX1 NOTCH2NLC NPC2 NPL NR1D1 NR4A1 NR4A2 NR4A3 NRGN NRIP3 NSMAF NSMCE2 NSMF NTMT1 NUAK2 NUDCD3 NUDT22 NXT1 ODAM OLIG2 OR2I1 OSBPL7 OSER1 OSGIN1 OSTC OTOA OTULINL OTX1 P2RX4 P2RX7 P4HA1 PAG1 PAIP2B PALM2AKAP2 PARP6 PATL1 PBX1 PCCB PDE4DIP PDLIM1 PDLIM2 PDS5A PDXK PDZK1IP1 PER1 PES1 PEX11A PEX26 PGLYRP1 PGRMC1 PHACTR1 PHC1 PHETA1 PHF19 PHLDA2 PHLDB1 PI3 PIAS3 PIGA PIK3AP1 PIK3IP1 PIK3R6 PIM2 PIP PIP4P1 PIP5K1B PIR PITPNA PITPNM3 PKM PLA2G7 PLAU PLAUR PLCB2 PLCB3 PLCH2 PLEK PLEKHA2 PLEKHB2 PLEKHF2 PLEKHM3 PLIN4 PLK3 PLPP3 PM20D2 PMAIP1 PMP22 PNKD PNP PNPLA1 PNPLA2 PNRC1 POLL POLR1F POLR3E POLRMT POMP PPCDC PPFIBP1 PPIF PPIL2 PPP1R13B PPP1R15A PPP2R5B PPP4R2 PPWD1 PRB1 PRDM8 PRH2 PRKACA PRKDC PROM2 PROS1 PRR12 PRR7 PRXL2B PSEN1 PTGER2 PTGER4 PTGS1 PTP4A2 PTPN12 PTPN7 PTPRS PTTG1 QKI RAB11B RAB1A RAB20 RAB21 RAB3IL1 RAB7A RAB8B RABGEF1 RABL6 RALGAPA1 RALGDS RANBP10 RANBP2 RAP1B RAP2C RAPGEF3 RASGEF1B RASSF1 RASSF5 RASSF7 RBBP8 RBKS RBM10 RBM15B RBM7 RCHY1 RDX REEP4 REL RELA RELB RFTN1 RGL1 RGS1 RGS10 RGS18 RHEB RHOA RHOB RHOH RILPL2 RIMKLB RIMOC1 RIPK2 RIT1 RLF RMND5B RNASEH1 RNF103 RNF13 RNF139 RNF152 RNF185 RNF187 RNF19B RNF207 RNF208 RNMT ROGDI RPTOR RRAGC RRN3 RSAD2 RSPH3 RSRC2 RTL8B RTN2 RTN4 RUNX3 S1PR2 SACK1H SAMSN1 SAP130 SCARF1 SCML1 SCN1B SCRIB SCUBE1 SDC2 SDCBP SDSL SEC14L5 SEC22B SEC24A SEMA6C SERINC1 SERINC3 SERPINB10 SERPINB4 SERPINB9 SERPINE1 SETD7 SETDB2 SFMBT2 SFR1 SGK1 SGPP2 SGTB SH2D4A SH3BGRL2 SH3BP5L SH3PXD2A SH3RF2 SHISA4 SHISAL2A SHROOM1 SIGMAR1 SIN3B SIPA1L3 SIRAL2 SIRT1 SKIL SLAMF1 SLAMF7 SLC16A10 SLC1A4 SLC25A13 SLC25A20 SLC25A33 SLC35B2 SLC36A4 SLC37A2 SLC39A8 SLC3A2 SLC40A1 SLC43A3 SLC4A2 SLC7A11 SLC7A5 SLC9A8 SLC9B2 SLCO4A1 SMAD7 SMC2 SMIM3 SMIM30 SMOX SMR3B SNAPC1 SNCA SNN SOCS4 SOX12 SPAG7 SPAG9 SPART SPCS2 SPINK1 SPP1 SPRING1 SPTY2D1 SQSTM1 SRGN SRP54 SRRM3 SSTR3 STARD3NL STARD8 STAT2 STIM1 STN1 STON2 STRIP1 STX10 STX11 SUCNR1 SUDS3 SUGP1 SUOX SUSD6 SWAP70 SWT1 SYAP1 TAF8 TAF9 TANK TAOK2 TBC1D13 TBC1D15 TBC1D2 TBC1D31 TBC1D7 TBK1 TBL3 TBX3 TDP1 TDP2 TDRD6 TESC TET3 TEX10 TFDP1 TFEC TG TGIF1 TGIF2 THAP2 THRA THUMPD3 TIAM1 TIGD5 TIMM9 TIPE3 TK2 TKTL1 TLK1 TLR2 TM9SF4 TMED10 TMEM140 TMEM141 TMEM158 TMEM179B TMEM184A TMEM185B TMEM252 TMEM255A TMEM38B TMEM40 TMEM51 TMEM63C TNFAIP3 TNFAIP6 TNFAIP8 TNFRSF10D TNFRSF1B TNFRSF4 TNFRSF8 TNFSF14 TNFSF15 TNFSF8 TNIP1 TNK2 TOM1 TOMM40L TP53I11 TPD52L1 TPP1 TPPP TPRA1 TRADD TRAF1 TRAF3 TRAPPC14 TREM1 TRIB1 TRIB3 TRIM22 TRIOBP TRIT1 TRMT6 TRPM2 TRPM7 TSC22D1 TSEN2 TSNARE1 TSPAN9 TTC23 TTC39B TTC7A TTL TTLL11 TTLL12 TTPAL TUBGCP3 TULP2 TXNL1 TXNRD1 UBASH3B UBL4A UBQLN4 UBR1 UBR4 UBR7 ULK3 UPB1 UPK3B UQCRC2 USP16 USP21 USP36 UTP11 UTP14A UTP15 UVRAG VAMP5 VDR VEGFA VPS18 VPS26A VPS26C VSIG2 WASHC2A WASHC2C WASHC5 WDR81 WIPI2 WIZ WTAP XBP1 XYLT2 YPEL5 ZBTB1 ZBTB10 ZBTB16 ZBTB2 ZBTB21 ZBTB4 ZC3H12A ZC3H12C ZC3H18 ZEB2 ZER1 ZFAT ZFP64 ZFYVE16 ZFYVE26 ZHX2 ZKSCAN5 ZMIZ1 ZMYM3 ZNF106 ZNF165 ZNF185 ZNF267 ZNF277 ZNF429 ZNF500 ZNF652 ZNF696 ZNF740 ZNF793 ZNF836 ZNRF1 ZP3 ZSWIM6
Column: 41467_2026_78400_MOESM3_ESM.xlsx-Figure_5a_sputum-Unnamed_1; 41467_2026_78400_MOESM3_ESM.xlsx-Figure_S19_sputum_genegenus_ass-S19_metadeconfoundR_sputum_gene_x_genus_associations_double-pos_filtered; 41467_2026_78400_MOESM3_ESM.xlsx-ST7_metadeconf_COPD_pos_sputumR-Unnamed_1

Genes (945): A4GALT ABCA1 ABCF1 ABO ACAT2 ACBD4 ACOX1 ACRBP ACSL5 ACTR3 ADA ADAM17 ADAMDEC1 ADD3 ADGRE1 ADGRG3 ADNP2 AFF4 AGAP3 AGFG2 AGO2 AHR AKAP8L AKT1S1 AKTIP ALDH1A2 ALS2 ALS2CL AMDHD2 AMOTL1 ANKRD12 ANKRD22 ANKRD46 ANXA5 AP1G2 AP1S2 AQP9 ARFGAP2 ARFGAP3 ARFIP1 ARHGAP27 ARHGEF19 ARHGEF9 ARID1B ARIH1 ARL4A ARL5B ARL8B ARMCX3 ARPIN ARRDC1 ARRDC2 ASAH1 ATF3 ATG2A ATG4C ATG4D ATG7 ATP13A3 ATP1A1 ATP2B1 ATP6V0E1 ATP6V0E2 ATP6V1C1 ATP6V1F ATP6V1G1 AZGP1 AZIN1 B3GNT5 B4GALT3 B4GALT5 BABAM2 BAG4 BATF3 BCAR1 BCL2A1 BCL2L13 BCL2L2 BEX3 BHLHE40 BID BIRC3 BLOC1S6 BOK BRAF BRD8 BRI3BP BTBD19 C14orf93 C1GALT1 C1S C1orf198 C1orf54 C2orf68 C3 C3AR1 CAB39L CALCOCO1 CALHM6 CAMK2G CAMKK2 CAMSAP3 CASP5 CASS4 CBX7 CCDC28A CCDC50 CCDC91 CCDC93 CCL2 CCL22 CCL3 CCL4 CCL4L2 CCL5 CCNH CCNT1 CCR1 CCRL2 CD164 CD1B CD22 CD244 CD44 CD48 CD53 CD63 CD69 CD83 CDC26 CDC34 CDC42BPB CDKN1A CDR2 CEACAM21 CEACAM5 CFLAR CGN CHCHD3 CHD1 CHD2 CHD6 CHDH CHI3L1 CHIT1 CHMP2B CHMP4B CHMP6 CHST7 CIRBP CIRSR CKS2 CLCN6 CLCN7 CLDN7 CLEC4E CLEC5A CLIC4 CLU CNNM3 CNOT12 COMMD5 COQ8B COX7B COXFA4L3 CPA3 CPNE7 CRACR2B CREB3L1 CREBRF CREG1 CREM CRTC1 CSF1 CSGALNACT2 CSRNP1 CSTF1 CTNS CTSA CTSK CTTN CWC25 CXCL1 CXCL16 CXCL2 CXCL8 CXCL9 CXCR4 CXCR6 CYB561A3 CYB5R5 CYLD CYP1B1 CYP4F3 CZIB DARS1 DBF4 DCAKD DCTN1 DDIT3 DDX18 DDX21 DDX39A DEF8 DENND2D DENND4A DENND5A DEXI DGCR2 DGKZ DHDDS DHRS4 DHRS9 DMTN DNAH17 DNAJA1 DNAJB11 DNAJB9 DNAJC3 DNAJC8 DNTTIP2 DOCK4 DRAM1 DSTYK DTNBP1 DUSP2 DUSP6 DVL1 DYNLT3 DYNLT4 E2F3 EAF1 ECHDC2 EDEM1 EEF1AKMT3 EHMT2 EIF1 EIF2A EIF3CL EIF4ENIF1 ELF1 ELOVL7 EMD EML2 EMP3 ENKD1 ENKUR ENO1 EOGT ERBIN ERN1 ESCO1 ESRP2 ETF1 ETS2 ETV5 EVI5L EXD3 EXOC7 EYA3 EZH1 F8A1 FAM117B FAM151B FAM177A1 FAM219B FAM234A FAM50A FAM53B FBXL16 FCAR FCER1G FCHSD2 FGL2 FKBP15 FLCN FLT1 FN3K FN3KRP FNDC3A FNDC3B FNIP1 FNIP2 FOLR2 FOLR3 FOSB FOSL2 FSTL1 FTH1 FUNDC2 GAB1 GABARAPL1 GABARAPL2 GALC GALM GARS1 GAS2L1 GBE1 GCLM GEN1 GID4 GK GLA GNA13 GNG11 GNG2 GNLY GNPDA1 GNPTAB GNS GOLPH3L GOLT1B GPBP1 GPD2 GPR108 GPR65 GRINA GTF2A1 GTF2B GTF2H1 GTPBP4 H2AC25 H2AC6 H2BC12 H2BC21 HAPLN3 HAUS4 HBB HDAC1 HES6 HEXB HIC1 HID1 HIF1A HIP1 HIVEP2 HM13 HMOX1 HNRNPC HNRNPF HNRNPM HPS5 HS3ST3B1 HSBP1 HSD11B1 HSD17B4 HSP90AB1 HSPA9 HSPBAP1 HSPBP1 HSPE1 HSPH1 HVCN1 ICAM1 ID2 IDO1 IER3 IER5 IFI27 IFI30 IFRD2 IGFBP4 IGFLR1 IL18BP IL1R1 IL1RAP IL32 IL3RA IL6ST ILF3 ILRUN INAFM2 ING2 INSIG1 IPO11 IQCE IQSEC2 IRAK1 IRAK2 IRAK3 IRF2BP2 IRF3 IRGQ IRS2 ISG20 ITM2C ITPR1 IVNS1ABP JAG1 JOSD1 JUN KATNBL1 KCNJ15 KCNJ2 KCNN4 KCTD13 KCTD2 KIAA0319L KIFC3 KIT KLF10 KLF6 KLF9 KLHL15 KLHL6 KRT10 KRT23 KRT4 LAMB3 LAMP1 LAMP3 LAMTOR3 LANCL1 LATS2 LCN2 LCP2 LEPROTL1 LGALS12 LGALS3 LGALS8 LGALSL LILRA2 LIMS1 LIPN LITAF LLGL1 LONRF3 LPCAT1 LPCAT4 LRP12 LSS LTAP1 LTBP3 LTBP4 LTO1 LYN M6PR MACROD1 MAFB MAFF MAFG MALSU1 MAML2 MAP1LC3B MAP1LC3B2 MAP2K7 MAP3K10 MAP3K2 MAP3K7CL MAP3K8 MAP4K2 MAP4K4 MAPK1IP1L MAPK6 MAPK8IP1 MAPRE1 MARCKS MARCKSL1 MATK MBNL3 MCM2 MCM6 MCOLN1 MCTP1 MECP2 MED16 MED30 MELTF MFSD2A MGA MGAM MID1IP1 MIEF2 MIER1 MIGA2 MIMS1 MLLT6 MMP14 MMP2 MMP9 MNMIP1 MOB3B MORF4L2 MPP1 MPZL2 MRFAP1L1 MRFAP1L2 MRNIP MS4A2 MSC MSMB MT1F MTA1 MTFR1L MTMR2 MYL9 MYO7A N4BP1 NAA40 NAB1 NAB2 NAF1 NAPRT NARS1 NBN NCBP1 NCR3LG1 NDUFA11 NEDD9 NELFB NEMP1 NETO2 NEU1 NFE2L2 NFIA NFIX NFKB1 NFKB2 NFKBIB NFKBID NFKBIE NFX1 NFYB NGDN NINJ1 NINL NIPAL3 NLN NLRP2 NLRX1 NOTCH2NLC NPC2 NPL NR1D1 NR4A1 NR4A2 NR4A3 NRGN NRIP3 NSMAF NSMCE2 NSMF NTMT1 NUAK2 NUDCD3 NUDT22 NXT1 OSBPL7 OSER1 OSGIN1 OSTC OTULINL P2RX4 P2RX7 P4HA1 PAG1 PAIP2B PALM2AKAP2 PARP6 PATL1 PCCB PDE4DIP PDLIM1 PDLIM2 PDS5A PDXK PER1 PES1 PEX11A PEX26 PGRMC1 PHACTR1 PHC1 PHETA1 PHF19 PHLDA2 PI3 PIAS3 PIGA PIK3AP1 PIK3IP1 PIK3R6 PIM2 PIP4P1 PIR PITPNA PKM PLA2G7 PLAU PLAUR PLCB2 PLCB3 PLCH2 PLEK PLEKHA2 PLEKHB2 PLEKHF2 PLEKHM3 PLIN4 PLK3 PLPP3 PM20D2 PMAIP1 PMP22 PNKD PNP PNPLA2 PNRC1 POLL POLR1F POLR3E POLRMT POMP PPCDC PPFIBP1 PPIF PPIL2 PPP1R13B PPP1R15A PPP2R5B PPP4R2 PPWD1 PRDM8 PRKACA PRKDC PROS1 PRR12 PRR7 PRXL2B PSEN1 PTGER2 PTGER4 PTGS1 PTP4A2 PTPN12 PTPN7 PTPRS PTTG1 QKI RAB11B RAB1A RAB20 RAB21 RAB7A RAB8B RABL6 RALGAPA1 RALGDS RANBP10 RANBP2 RAP1B RAP2C RAPGEF3 RASGEF1B RASSF1 RASSF5 RASSF7 RBBP8 RBKS RBM10 RBM15B RBM7 RCHY1 RDX REEP4 REL RELA RELB RFTN1 RGL1 RGS1 RGS10 RGS18 RHEB RHOA RHOB RHOH RILPL2 RIMKLB RIMOC1 RIPK2 RIT1 RLF RMND5B RNASEH1 RNF103 RNF13 RNF139 RNF185 RNF187 RNF19B RNMT ROGDI RPTOR RRAGC RRN3 RSAD2 RSPH3 RSRC2 RTL8B RTN2 RTN4 RUNX3 S1PR2 SACK1H SAMSN1 SAP130 SCARF1 SCML1 SCN1B SCRIB SCUBE1 SDC2 SDCBP SDSL SEC22B SEC24A SERINC1 SERINC3 SERPINB9 SERPINE1 SETD7 SETDB2 SFMBT2 SFR1 SGK1 SGPP2 SGTB SH2D4A SH3BGRL2 SH3BP5L SH3PXD2A SHISA4 SHISAL2A SIGMAR1 SIN3B SIPA1L3 SIRAL2 SIRT1 SKIL SLAMF1 SLAMF7 SLC16A10 SLC1A4 SLC25A13 SLC25A20 SLC25A33 SLC35B2 SLC36A4 SLC37A2 SLC39A8 SLC3A2 SLC40A1 SLC43A3 SLC4A2 SLC7A11 SLC7A5 SLC9A8 SLC9B2 SMAD7 SMC2 SMIM3 SMIM30 SMOX SNAPC1 SNCA SNN SOCS4 SOX12 SPAG7 SPAG9 SPART SPCS2 SPP1 SPRING1 SPTY2D1 SQSTM1 SRGN SRP54 STARD3NL STARD8 STAT2 STIM1 STN1 STON2 STRIP1 STX10 STX11 SUCNR1 SUDS3 SUGP1 SUOX SUSD6 SWAP70 SWT1 SYAP1 TAF8 TAF9 TANK TAOK2 TBC1D13 TBC1D15 TBC1D2 TBC1D31 TBC1D7 TBK1 TBL3 TDP1 TDP2 TESC TET3 TEX10 TFDP1 TFEC TG TGIF1 TGIF2 THAP2 THRA THUMPD3 TIAM1 TIGD5 TIMM9 TIPE3 TK2 TLK1 TLR2 TM9SF4 TMED10 TMEM140 TMEM141 TMEM158 TMEM179B TMEM185B TMEM200A TMEM255A TMEM38B TMEM51 TNFAIP3 TNFAIP6 TNFAIP8 TNFRSF10D TNFRSF1B TNFRSF4 TNFSF14 TNFSF8 TNIP1 TNK2 TOM1 TOMM40L TP53I11 TPD52L1 TPP1 TPPP TPRA1 TPSB2 TRADD TRAF1 TRAF3 TRAPPC14 TREM1 TREML1 TRIB1 TRIB3 TRIM22 TRIOBP TRIT1 TRMT6 TRPM2 TRPM7 TSC22D1 TSEN2 TSNARE1 TTC23 TTC39B TTC7A TTL TTLL11 TTLL12 TTPAL TUBGCP3 TXNL1 TXNRD1 UBASH3B UBL4A UBQLN4 UBR1 UBR4 UBR7 ULK3 UQCRC2 USP16 USP21 USP36 UTP11 UTP14A UTP15 UVRAG VAMP5 VDR VEGFA VPS18 VPS26A VPS26C VSIG2 WASHC2A WASHC2C WASHC5 WDR81 WIPI2 WIZ WTAP XBP1 XYLT2 YPEL5 ZBTB1 ZBTB10 ZBTB2 ZBTB21 ZBTB4 ZC3H12A ZC3H12C ZC3H18 ZEB2 ZER1 ZFAT ZFP64 ZFYVE16 ZFYVE26 ZHX2 ZKSCAN5 ZMIZ1 ZMYM3 ZNF106 ZNF185 ZNF267 ZNF277 ZNF429 ZNF500 ZNF652 ZNF696 ZNF740 ZNF836 ZNRF1 ZSWIM6
Column: 41467_2026_78400_MOESM3_ESM.xlsx-Figure_5b_BAL-Unnamed_1; 41467_2026_78400_MOESM3_ESM.xlsx-ST8_metadeconf_COPD_pos_BALRNA-Unnamed_1

Genes (1008): ABCA1 ABCF1 ABLIM3 ABO ACAT2 ACBD4 ACOD1 ACOX1 ACRBP ACSL5 ACTR3 ADA ADAM17 ADD3 ADGRE1 ADGRG3 ADNP2 AFF4 AGAP3 AGFG2 AGO2 AHR AKAP12 AKAP19 AKAP8L AKT1S1 AKTIP ALDH1A2 ALS2 ALS2CL AMDHD2 AMOTL1 ANKRD12 ANKRD22 ANKRD33B ANKRD46 ANXA5 AP1G2 AP1S2 AQP9 ARFGAP2 ARFGAP3 ARFIP1 ARHGAP27 ARHGEF19 ARHGEF9 ARID1B ARIH1 ARL4A ARL5B ARL8B ARMCX3 ARPIN ARRDC1 ARRDC2 ASAH1 ASAP3 ASTL ATF3 ATG2A ATG4C ATG4D ATG7 ATP13A3 ATP1A1 ATP2B1 ATP6V0E1 ATP6V0E2 ATP6V1C1 ATP6V1F ATP6V1G1 AZIN1 B3GNT5 B4GALT3 B4GALT5 BABAM2 BAG4 BATF3 BCL2A1 BCL2L13 BCL2L2 BEX3 BHLHE40 BID BIRC3 BLOC1S6 BMP6 BOK BPI BRAF BRD8 BRI3BP BTBD19 C14orf93 C1GALT1 C1S C1orf198 C1orf54 C2orf68 C3 C3AR1 CA6 CAB39L CABP5 CALCOCO1 CALHM6 CAMK2G CAMKK2 CASP5 CASS4 CAVIN2 CBX7 CCDC28A CCDC50 CCDC91 CCDC93 CCL2 CCL22 CCL3 CCL4 CCL4L2 CCL5 CCNH CCNT1 CCR1 CCRL2 CD164 CD22 CD244 CD44 CD48 CD53 CD63 CD69 CD83 CDC26 CDC34 CDC42BPB CDKN1A CDR2 CEACAM21 CFLAR CHCHD3 CHD1 CHD2 CHD6 CHDH CHI3L1 CHIT1 CHMP2B CHMP4B CHMP6 CHST7 CIRBP CIRSR CKS2 CLC CLCN6 CLCN7 CLDN5 CLDN7 CLEC4E CLEC5A CLIC4 CLU CNNM3 CNOT12 COMMD5 COQ8B COX7B COXFA4L3 CPNE7 CRACR2B CREBRF CREG1 CREM CRTC1 CSF1 CSGALNACT2 CSRNP1 CSTF1 CTNS CTSA CTSK CTTN CWC25 CXCL1 CXCL16 CXCL2 CXCL8 CXCL9 CXCR4 CXCR6 CYB561A3 CYB5R5 CYLD CYP1B1 CYP27B1 CYP4F3 CZIB DARS1 DBF4 DCAKD DCTN1 DDIT3 DDX18 DDX21 DDX39A DEF8 DENND2D DENND4A DENND5A DEXI DGCR2 DGKZ DHDDS DHRS4 DHRS9 DMTN DNAH17 DNAJA1 DNAJB11 DNAJB9 DNAJC3 DNAJC8 DNTTIP2 DOCK4 DPEP3 DRAM1 DSTYK DTNBP1 DUSP2 DUSP6 DVL1 DYNLT3 DYNLT4 E2F3 EAF1 ECHDC2 EDEM1 EDN1 EEF1AKMT3 EHD3 EHMT2 EIF1 EIF2A EIF3CL EIF4ENIF1 ELAPOR2 ELF1 ELOVL7 EMD EML2 EMP3 ENKD1 ENKUR ENO1 EOGT EPOP ERBIN ERN1 ESCO1 ESRP2 ETF1 ETS2 ETV5 EVI5L EXD3 EXOC7 EYA3 EZH1 F2RL3 F8A1 FAM117B FAM151B FAM177A1 FAM219B FAM234A FAM50A FAM53B FBXL16 FCAR FCER1G FCHSD2 FGL2 FKBP15 FLCN FLT1 FN3K FN3KRP FNDC3A FNDC3B FNIP1 FNIP2 FOLR2 FOLR3 FOSB FOSL2 FOXO3B FRMD3 FSTL1 FTH1 FUNDC2 GAB1 GABARAPL1 GABARAPL2 GALC GALM GARS1 GAS2L1 GBE1 GCLM GDF7 GEN1 GFI1B GID4 GK GLA GNA13 GNG11 GNG2 GNLY GNPDA1 GNPTAB GNS GOLPH3L GOLT1B GP9 GPBP1 GPD2 GPR108 GPR65 GPT GRINA GTF2A1 GTF2B GTF2H1 GTPBP4 H2AC11 H2AC25 H2AC6 H2AC8 H2BC11 H2BC12 H2BC15 H2BC17 H2BC21 H2BC8 H2BC9 H3C10 HAPLN3 HAUS4 HBA2 HBB HDAC1 HES6 HEXB HIC1 HID1 HIF1A HIP1 HIVEP2 HLF HM13 HMOX1 HNRNPC HNRNPF HNRNPM HPS5 HS3ST3B1 HSBP1 HSD17B4 HSP90AB1 HSPA9 HSPBAP1 HSPBP1 HSPE1 HSPH1 HVCN1 ICAM1 ID2 IDO1 IER3 IER5 IFI27 IFI30 IFRD2 IGFBP4 IGFLR1 IL18BP IL1R1 IL1RAP IL20RB IL32 IL3RA IL6ST ILF3 ILRUN INAFM2 ING2 INSIG1 IPO11 IQCE IQSEC2 IRAK1 IRAK2 IRAK3 IRF2BP2 IRF3 IRGQ IRS2 ISG20 ITGA2B ITGA7 ITGB3 ITM2C ITPR1 IVNS1ABP JAG1 JOSD1 JUN KATNBL1 KCNJ14 KCNJ15 KCNJ2 KCNN4 KCTD13 KCTD2 KIAA0319L KIFC3 KLF10 KLF6 KLF9 KLHL15 KLHL6 KRT1 KRT10 KRT23 LAMB3 LAMP1 LAMP3 LAMTOR3 LANCL1 LATS2 LCN2 LCP2 LEPROTL1 LGALS12 LGALS3 LGALS8 LGALSL LILRA2 LIMS1 LIPN LITAF LLGL1 LONRF3 LPCAT1 LPCAT4 LRP12 LSS LTAP1 LTBP3 LTBP4 LTF LTO1 LYN M6PR MACROD1 MAFB MAFF MAFG MALSU1 MAML2 MAP1LC3B MAP1LC3B2 MAP2K7 MAP3K10 MAP3K2 MAP3K7CL MAP3K8 MAP4K2 MAP4K4 MAPK1IP1L MAPK6 MAPK8IP1 MAPRE1 MARCKS MARCKSL1 MATK MBNL3 MCM2 MCM6 MCOLN1 MCTP1 MECP2 MED16 MED30 MEIS1 MELTF MFAP3L MFSD2A MGA MGAM MID1IP1 MIEF2 MIER1 MIGA2 MIMS1 MLLT6 MMP14 MMP28 MMP9 MNMIP1 MOB3B MORF4L2 MPIG6B MPO MPP1 MPZL2 MRFAP1L1 MRFAP1L2 MRNIP MSC MSMB MT1F MTA1 MTFR1L MTMR2 MYL9 MYO7A MYZAP N4BP1 N4BP3 NAA40 NAB1 NAB2 NAF1 NAPRT NARS1 NBN NCBP1 NCR3LG1 NDUFA11 NEDD9 NELFB NEMP1 NETO2 NEU1 NFE2L2 NFIA NFIX NFKB1 NFKB2 NFKBIB NFKBID NFKBIE NFX1 NFYB NGDN NINJ1 NINL NIPAL3 NLN NLRP2 NLRX1 NOTCH2NLC NPC2 NPL NR1D1 NR4A1 NR4A2 NR4A3 NRGN NRIP3 NSMAF NSMCE2 NSMF NTMT1 NUAK2 NUDCD3 NUDT22 NXT1 OSBPL7 OSER1 OSGIN1 OSTC OTULINL P2RX4 P2RX7 P4HA1 PAG1 PAIP2B PALM2AKAP2 PARP6 PATL1 PBX1 PCCB PDE4DIP PDLIM1 PDLIM2 PDS5A PDXK PDZK1IP1 PEAR1 PER1 PES1 PEX11A PEX26 PF4V1 PGLYRP1 PGRMC1 PHACTR1 PHC1 PHETA1 PHF19 PHLDA2 PHLDB1 PI3 PIAS3 PIGA PIK3AP1 PIK3IP1 PIK3R6 PIM2 PIP4P1 PIP5K1B PITPNA PKM PLA2G7 PLAU PLAUR PLCB2 PLCB3 PLCH2 PLEK PLEKHA2 PLEKHB2 PLEKHF2 PLEKHM3 PLIN4 PLK3 PLPP3 PM20D2 PMAIP1 PMP22 PNKD PNP PNPLA1 PNPLA2 PNRC1 POLL POLR1F POLR3E POLRMT POMP PPCDC PPFIBP1 PPIF PPIL2 PPP1R13B PPP1R15A PPP2R5B PPP4R2 PPWD1 PRDM8 PRKACA PRKDC PROS1 PRR12 PRR7 PRXL2B PSEN1 PTGER2 PTGER4 PTGS1 PTP4A2 PTPN12 PTPN7 PTPRS PTTG1 QKI RAB11B RAB1A RAB20 RAB21 RAB7A RAB8B RABGEF1 RABL6 RALGAPA1 RALGDS RANBP10 RANBP2 RAP1B RAP2C RAPGEF3 RASGEF1B RASSF1 RASSF5 RASSF7 RBBP8 RBKS RBM10 RBM15B RBM7 RCHY1 RDX REEP4 REL RELA RELB RFTN1 RGL1 RGS1 RGS10 RGS18 RHEB RHOA RHOB RHOH RILPL2 RIMKLB RIMOC1 RIPK2 RIT1 RLF RMND5B RNASEH1 RNF103 RNF13 RNF139 RNF152 RNF185 RNF187 RNF19B RNF207 RNF208 RNMT ROGDI RPTOR RRAGC RRN3 RSAD2 RSPH3 RSRC2 RTN2 RTN4 RUNX3 S1PR2 SACK1H SAMSN1 SAP130 SCARF1 SCML1 SCN1B SCRIB SDC2 SDCBP SDSL SEC14L5 SEC22B SEC24A SEMA6C SERINC1 SERINC3 SERPINB9 SERPINE1 SETD7 SETDB2 SFMBT2 SFR1 SGK1 SGPP2 SGTB SH3BGRL2 SH3BP5L SH3PXD2A SH3RF2 SHISA4 SHISAL2A SHROOM1 SIGMAR1 SIN3B SIPA1L3 SIRAL2 SIRT1 SKIL SLAMF1 SLAMF7 SLC16A10 SLC1A4 SLC25A13 SLC25A20 SLC25A33 SLC35B2 SLC36A4 SLC37A2 SLC39A8 SLC3A2 SLC40A1 SLC43A3 SLC4A2 SLC7A11 SLC7A5 SLC9A8 SLC9B2 SLCO4A1 SMAD7 SMC2 SMIM3 SMIM30 SMOX SNAPC1 SNCA SNN SOCS4 SOX12 SPAG7 SPAG9 SPART SPCS2 SPP1 SPRING1 SPTY2D1 SPX SQSTM1 SRGN SRP54 SSTR3 STARD3NL STARD8 STAT2 STIM1 STN1 STON2 STRIP1 STX10 STX11 SUCNR1 SUDS3 SUGP1 SUOX SUSD6 SWAP70 SWT1 SYAP1 TAF8 TAF9 TANK TAOK2 TBC1D13 TBC1D15 TBC1D2 TBC1D31 TBC1D7 TBK1 TBL3 TDP1 TDP2 TESC TET3 TEX10 TFDP1 TFEC TG TGIF1 TGIF2 THAP2 THRA THUMPD3 TIAM1 TIGD5 TIMM9 TK2 TKTL1 TLK1 TLR2 TM9SF4 TMED10 TMEM140 TMEM141 TMEM158 TMEM179B TMEM185B TMEM200A TMEM255A TMEM38B TMEM40 TMEM51 TMEM63C TNFAIP3 TNFAIP6 TNFAIP8 TNFRSF10D TNFRSF1B TNFRSF4 TNFRSF8 TNFSF14 TNFSF15 TNFSF8 TNIP1 TNK2 TOM1 TOMM40L TP53I11 TPP1 TPPP TPRA1 TRADD TRAF1 TRAF3 TRAPPC14 TREM1 TREML1 TRIB1 TRIB3 TRIM22 TRIM58 TRIOBP TRIT1 TRMT6 TRPM2 TRPM7 TSC22D1 TSEN2 TSNARE1 TSPAN9 TTC23 TTC39B TTC7A TTL TTLL11 TTLL12 TTPAL TUBB1 TUBGCP3 TULP2 TXNL1 TXNRD1 UBASH3B UBL4A UBQLN4 UBR1 UBR4 UBR7 ULK3 UPB1 UPK3A UPK3B UQCRC2 USP16 USP21 USP36 UTP11 UTP14A UTP15 UVRAG VAMP5 VDR VEGFA VPS18 VPS26A VPS26C VSIG2 WASHC2A WASHC2C WASHC5 WDR81 WIPI2 WIZ WTAP XBP1 XYLT2 YPEL5 ZBTB1 ZBTB10 ZBTB16 ZBTB2 ZBTB21 ZBTB4 ZC3H12A ZC3H12C ZC3H18 ZEB2 ZER1 ZFAT ZFP64 ZFYVE16 ZFYVE26 ZHX2 ZKSCAN5 ZMIZ1 ZMYM3 ZNF106 ZNF185 ZNF267 ZNF277 ZNF429 ZNF500 ZNF652 ZNF696 ZNF740 ZNF793 ZNF836 ZNRF1 ZP3 ZSWIM6
Column: 41467_2026_78400_MOESM3_ESM.xlsx-Figure_5c_blood-Unnamed_1; 41467_2026_78400_MOESM3_ESM.xlsx-ST9_metadeconf_COPD_pos_PBMCRNA-Unnamed_1

Genes (1057): A4GALT ABCA1 ABCF1 ABLIM3 ACAT2 ACBD4 ACOD1 ACOX1 ACRBP ACSL5 ACTR3 ADA ADAM17 ADAMDEC1 ADD3 ADGRE1 ADGRG3 ADM2 ADNP2 AFF4 AGAP3 AGFG2 AGO2 AHR AKAP12 AKAP8L AKT1S1 AKTIP ALDH1A2 ALS2 ALS2CL AMDHD2 AMOTL1 AMPD3 ANKRD12 ANKRD22 ANKRD33B ANKRD46 ANXA5 AP1G2 AP1S2 APMAP AQP9 ARFGAP2 ARFGAP3 ARFIP1 ARHGAP27 ARHGEF16 ARHGEF19 ARHGEF9 ARID1B ARIH1 ARL4A ARL5B ARL8B ARMCX3 ARPIN ARRDC1 ARRDC2 ASAH1 ASAP3 ASTL ATF3 ATG2A ATG4C ATG4D ATG7 ATP13A3 ATP1A1 ATP2B1 ATP6V0E1 ATP6V0E2 ATP6V1C1 ATP6V1F ATP6V1G1 AZGP1 AZIN1 B3GNT5 B4GALT3 B4GALT5 BAALC BABAM2 BAG4 BATF3 BCAR1 BCL2A1 BCL2L13 BCL2L2 BEX3 BHLHE40 BID BIRC3 BLOC1S6 BMP6 BOK BPI BRAF BRD8 BRI3BP BTBD19 C14orf93 C1GALT1 C1S C1orf198 C1orf54 C2orf68 C3 C3AR1 C9orf72 CA6 CAB39L CALCOCO1 CALHM6 CALML5 CAMK1G CAMK2G CAMKK2 CAMSAP3 CANX CASP5 CASS4 CBX1 CBX7 CCDC28A CCDC50 CCDC91 CCDC93 CCL2 CCL20 CCL22 CCL3 CCL4 CCL4L2 CCL5 CCNH CCNT1 CCR1 CCRL2 CD164 CD22 CD244 CD44 CD48 CD53 CD63 CD69 CD83 CDC26 CDC34 CDC42BPB CDKN1A CDR2 CEACAM21 CEACAM5 CFLAR CGN CHCHD3 CHD1 CHD2 CHD6 CHDH CHI3L1 CHIT1 CHMP2B CHMP4B CHMP6 CHST7 CIRBP CIRSR CKS2 CLC CLCN6 CLCN7 CLDN7 CLEC4E CLEC5A CLIC4 CLU CNGB1 CNNM3 CNOT12 COMMD5 COQ8B COX7B COXFA4L3 CPNE7 CRACR2B CREB3L1 CREBRF CREG1 CREM CRTC1 CSF1 CSGALNACT2 CSRNP1 CST4 CST6 CSTF1 CTNS CTSA CTSK CTTN CWC25 CXCL1 CXCL16 CXCL2 CXCL8 CXCL9 CXCR4 CYB561A3 CYB5R5 CYLD CYP1B1 CYP27B1 CYP4F3 CZIB DARS1 DBF4 DCAKD DCTN1 DDIT3 DDX18 DDX21 DDX39A DEF8 DENND2D DENND4A DENND5A DEXI DGCR2 DGKZ DHDDS DHRS4 DHRS9 DMTN DNAH17 DNAJA1 DNAJB11 DNAJB9 DNAJC3 DNAJC8 DNTTIP2 DOCK4 DPEP3 DRAM1 DSTYK DTNBP1 DUSP2 DUSP6 DVL1 DYNLT3 DYNLT4 E2F3 EAF1 ECHDC2 EDEM1 EDN1 EEF1AKMT3 EHD3 EHMT2 EIF1 EIF2A EIF2S3 EIF3CL EIF4ENIF1 EIF5A ELAPOR2 ELF1 ELOVL7 EMD EML2 EMP3 ENKD1 ENKUR ENO1 EOGT EPOP ERBIN ERN1 ESCO1 ESRP1 ESRP2 ETF1 ETS2 ETV1 ETV5 EVI5L EXD3 EXOC7 EYA3 EZH1 F8A1 FAM117B FAM151B FAM177A1 FAM219B FAM234A FAM50A FAM53B FBXL16 FCAR FCER1G FCHSD2 FETUB FGL2 FKBP15 FLCN FLT1 FN3K FNDC3A FNDC3B FNIP1 FNIP2 FOLR2 FOLR3 FOSB FOSL2 FOXO3B FRMD3 FSTL1 FTH1 FUNDC2 GAB1 GABARAPL1 GABARAPL2 GABRE GALC GALM GARS1 GAS2L1 GBE1 GCLM GDF7 GEM GEN1 GID4 GK GLA GNA13 GNG11 GNG2 GNLY GNPDA1 GNPTAB GNS GOLPH3L GOLT1B GPBP1 GPD2 GPR108 GPR65 GPT GRINA GTF2A1 GTF2B GTF2H1 GTPBP4 H2AC18 H2AC19 H2AC25 H2AC6 H2AC8 H2BC11 H2BC12 H2BC21 H2BC8 HAPLN3 HCAR1 HDAC1 HES6 HEXB HIC1 HID1 HIF1A HIP1 HIVEP1 HIVEP2 HLF HM13 HMOX1 HNRNPC HNRNPF HNRNPM HPS5 HS3ST3B1 HSBP1 HSD11B1 HSD17B4 HSP90AB1 HSPA9 HSPBAP1 HSPBP1 HSPE1 HSPH1 HVCN1 ICAM1 ID2 IDO1 IER3 IER5 IFI27 IFI30 IFRD2 IGFBP4 IGFLR1 IL18BP IL1R1 IL1RAP IL20RB IL32 IL34 IL3RA IL6ST ILF3 ILRUN IMP4 INAFM2 ING2 INSIG1 IPO11 IQCE IRAK1 IRAK2 IRAK3 IRF2BP2 IRF3 IRGQ IRS2 ISG20 ITGA7 ITM2C ITPR1 IVNS1ABP JAG1 JMJD1C JOSD1 JUN KATNBL1 KCNH4 KCNJ14 KCNJ15 KCNJ2 KCNN4 KCTD13 KCTD2 KIAA0319L KIFC3 KIT KLF10 KLF6 KLF9 KLHL15 KLHL6 KRT1 KRT10 KRT23 KRT33B KRT34 KRT4 LAMB3 LAMP1 LAMP3 LAMTOR3 LANCL1 LATS2 LCN2 LCP2 LEPROTL1 LGALS12 LGALS3 LGALS8 LGALSL LILRA2 LIMS1 LIPN LITAF LLGL1 LONRF3 LPCAT1 LPCAT4 LRP12 LRRC26 LSS LTAP1 LTBP3 LTBP4 LTF LTO1 LY6K LYN M6PR MACROD1 MAFB MAFF MAFG MALSU1 MAML2 MAP1LC3B MAP1LC3B2 MAP2K7 MAP3K10 MAP3K2 MAP3K7CL MAP3K8 MAP4K2 MAP4K4 MAPK1IP1L MAPK6 MAPK8IP1 MAPRE1 MARCKS MARCKSL1 MATK MBNL3 MCM2 MCM6 MCOLN1 MCTP1 MECP2 MED16 MED30 MEIS1 MELTF MFSD2A MGA MGAM MID1IP1 MIEF2 MIER1 MIGA2 MIMS1 MLLT6 MMP14 MMP2 MMP28 MMP9 MNMIP1 MOB3B MORF4L2 MPIG6B MPO MPP1 MPZL2 MRFAP1L1 MRFAP1L2 MRNIP MSC MSMB MT1F MTA1 MTFR1L MTMR2 MYL9 MYO7A MYRIP MYZAP N4BP1 N4BP3 NAA40 NAB1 NAB2 NAF1 NAPRT NARS1 NBN NCBP1 NCR3LG1 NDUFA11 NEDD9 NELFB NEMP1 NETO2 NEU1 NFE2L2 NFIA NFIX NFKB1 NFKB2 NFKBIB NFKBID NFKBIE NFX1 NFYB NGDN NINJ1 NINL NIPAL3 NLN NLRP2 NLRX1 NOTCH2NLC NPC2 NPL NR1D1 NR4A1 NR4A2 NR4A3 NRGN NRIP3 NSMAF NSMCE2 NSMF NTMT1 NUAK2 NUDCD3 NUDT22 NXT1 ODAM OLIG1 OLIG2 OR2I1 OSBPL7 OSER1 OSGIN1 OSTC OTOA OTULINL OTX1 OXSR1 P2RX4 P2RX7 P4HA1 PAG1 PAIP2B PALM2AKAP2 PARP6 PATL1 PBX1 PCCB PDE4DIP PDLIM1 PDLIM2 PDS5A PDXK PDZK1IP1 PER1 PES1 PEX11A PEX26 PGLYRP1 PGRMC1 PHACTR1 PHC1 PHETA1 PHF19 PHLDA2 PHLDB1 PI3 PIAS3 PIGA PIK3AP1 PIK3IP1 PIK3R6 PIM2 PIP PIP4P1 PIP5K1B PIR PITPNA PITPNM3 PKM PLA2G7 PLAU PLAUR PLCB2 PLCB3 PLCH2 PLEK PLEKHA2 PLEKHB2 PLEKHF2 PLEKHM3 PLIN4 PLK3 PLPP3 PM20D2 PMAIP1 PMP22 PNKD PNP PNPLA1 PNPLA2 PNRC1 POLL POLR1F POLR3E POLRMT POMP PPCDC PPFIBP1 PPIF PPIL2 PPP1R13B PPP1R15A PPP2R5B PPP4R2 PPWD1 PRB1 PRDM8 PRH2 PRKACA PRKDC PROM2 PROS1 PRR12 PRR7 PRXL2B PSEN1 PTGER2 PTGER4 PTGS1 PTP4A2 PTPN12 PTPN7 PTPRS PTTG1 QKI RAB11B RAB1A RAB20 RAB21 RAB3IL1 RAB7A RAB8B RABGEF1 RABL6 RALGAPA1 RALGDS RANBP10 RANBP2 RAP1B RAP2C RAPGEF3 RASGEF1B RASSF1 RASSF5 RASSF7 RBBP8 RBKS RBM10 RBM15B RBM7 RCHY1 RDX REEP4 REL RELA RELB RFTN1 RGL1 RGS1 RGS10 RGS18 RHEB RHOA RHOB RHOH RILPL2 RIMKLB RIMOC1 RIPK2 RIT1 RLF RMND5B RNASEH1 RNF103 RNF13 RNF139 RNF152 RNF185 RNF187 RNF19B RNF207 RNF208 RNMT RPTOR RRAGC RRN3 RSAD2 RSPH3 RSRC2 RTL8B RTN2 RTN4 RUNX3 S1PR2 SACK1H SAMSN1 SAP130 SCARF1 SCML1 SCN1B SCRIB SCUBE1 SDC2 SDCBP SDSL SEC14L5 SEC22B SEC24A SEMA6C SERINC1 SERINC3 SERPINB10 SERPINB4 SERPINB9 SERPINE1 SETD7 SETDB2 SFMBT2 SFR1 SGK1 SGPP2 SGTB SH2D4A SH3BGRL2 SH3BP5 SH3BP5L SH3PXD2A SH3RF2 SHISA4 SHISAL2A SHROOM1 SIGMAR1 SIN3B SIPA1L3 SIRAL2 SIRT1 SKIL SLAMF1 SLAMF7 SLC16A10 SLC1A4 SLC25A13 SLC25A20 SLC25A33 SLC35B2 SLC36A4 SLC37A2 SLC39A8 SLC3A2 SLC40A1 SLC43A3 SLC4A2 SLC7A11 SLC7A5 SLC9A8 SLC9B2 SLCO4A1 SMAD7 SMC2 SMIM3 SMIM30 SMOX SMR3B SNAPC1 SNCA SNN SOCS4 SOX12 SPAG7 SPAG9 SPART SPCS2 SPINK1 SPP1 SPRING1 SPTY2D1 SQSTM1 SRGN SRP54 SRRM3 SSTR3 STARD3NL STARD8 STAT2 STIM1 STN1 STON2 STRIP1 STX10 STX11 SUCNR1 SUDS3 SUGP1 SUOX SUSD6 SWAP70 SWT1 SYAP1 TADA2B TAF8 TAF9 TAGAP TANK TAOK2 TBC1D13 TBC1D15 TBC1D2 TBC1D31 TBC1D7 TBK1 TBL3 TBX3 TDP1 TDP2 TDRD6 TESC TET3 TEX10 TFDP1 TFEC TG TGIF1 TGIF2 THAP2 THRA THUMPD3 TIAM1 TIGD5 TIMM9 TIPE3 TK2 TKTL1 TLK1 TLR2 TM9SF4 TMED10 TMEM140 TMEM141 TMEM158 TMEM179B TMEM184A TMEM185B TMEM252 TMEM255A TMEM38B TMEM40 TMEM51 TMEM63C TNFAIP3 TNFAIP6 TNFAIP8 TNFRSF10D TNFRSF1B TNFRSF4 TNFRSF8 TNFSF14 TNFSF15 TNFSF8 TNIP1 TNK2 TOM1 TOMM40L TP53I11 TPD52L1 TPP1 TPPP TPRA1 TRADD TRAF1 TRAF3 TRAPPC14 TREM1 TRIB1 TRIB3 TRIM22 TRIOBP TRIT1 TRMT6 TRPM2 TRPM7 TSC22D1 TSEN2 TSEN34 TSNARE1 TSPAN9 TTC23 TTC39B TTC7A TTL TTLL11 TTLL12 TTPAL TUBGCP3 TULP2 TXNL1 TXNRD1 UBASH3B UBL4A UBQLN4 UBR1 UBR4 UBR7 ULK3 UPB1 UPK3B UQCRC2 USP16 USP21 USP36 USP38 UTP11 UTP14A UTP15 UVRAG VAMP5 VDR VEGFA VPS18 VPS26A VPS26C VSIG2 WASHC2A WASHC2C WASHC5 WDR81 WIPI2 WIZ WTAP XBP1 XYLT2 YPEL5 ZBTB1 ZBTB10 ZBTB16 ZBTB2 ZBTB21 ZBTB4 ZC3H12A ZC3H12C ZC3H18 ZEB2 ZER1 ZFAT ZFP64 ZFYVE16 ZFYVE26 ZHX2 ZKSCAN5 ZMIZ1 ZMYM3 ZNF106 ZNF165 ZNF185 ZNF267 ZNF277 ZNF429 ZNF500 ZNF652 ZNF696 ZNF740 ZNF793 ZNF836 ZNRF1 ZP3 ZSWIM6
Column: 41467_2026_78400_MOESM3_ESM.xlsx-Figure_5d_volcano-Figure_5d_Sputum_HIV_COPD_vs_rest_volcano_per-gene_log2FC_logfold_and_metadeconfoundR_Qs_Ds

Genes (18): B3GNT5 CCL3 CCL3L3 CCL4 CCL4L2 CSF1 CXCL2 CXCL8 CXCL9 CXCR4 DNTTIP2 HIVEP2 IL1R1 IRAK2 PLPP3 REL RLF TNFAIP6
Column: 41467_2026_78400_MOESM3_ESM.xlsx-Figure_6f_clinical-transcript-Figure_6f_metadeconfoundR_gene_x_clinical_associations_18_focal_genes

Paper: PMC13748602
